Gene lists read by software from the paper's tables and supplementary files (Rummagene). Names were converted to human gene symbols, whatever the organism studied; row order is not kept.

Genes (14): CCR4 CCR6 CCR7 CD28 CD38 CD4 CD69 CTLA4 CXCR3 CXCR5 ICOS IL7R TFRC TNFRSF4
Column: fimmu-14-1096096.nxml--Marker
Caption: For PBMC and T cell immunophenotyping, 300 000 PBMCs were stained in 1.**4**  Reagents and dilutions used for the T cell panelCCR7CD45ROTCRγδLive/DeadCD8aCD134CD28CCR6CXCR5PD-1CD69CTLA-4CXCR3CD45RACD71CCR4CD4CD25ICOSCD127CD3CD38

Paper: PMC10080106
